Paper: PMC7994100
Source: Rummagene, which extracts columns of genes from supplementary tables. Genes are given as human symbols even where the study used another organism, and not in the table's order.

Column: MI2021-8395048.nxml--Unnamed_0
Genes (7): CCL2 IL10 IL15 IL1B IL1RN IL4 IL6
